Paper: PMC2704616
Gene lists read by software from the paper's tables and supplementary files (Rummagene). Names were converted to human gene symbols, whatever the organism studied; row order is not kept.

Column: 213_2008_Article_1273.nxml--Isoform
Caption: PDE isoforms differ between specific brain areas as is illustrated in detail in Table **1**  Localization of the different PDE isoforms in the adult brain of rodents and humansPDE1APDE1BPDE1CPDE2APDE3PDE4APDE4BPDE4DPDE5APDE7APDE7BPDE8BPDE9APDE10
Genes (12): PDE7B PDE4D PDE5A PDE8B PDE2A PDE4A PDE4B PDE1B PDE7A PDE1C PDE9A PDE1A
